Paper: PMC4898266
Source: Rummagene, which extracts columns of genes from supplementary tables. Genes are given as human symbols even where the study used another organism, and not in the table's order.

Column: v1.xml-Table_1-Gene
Genes (6): SLC28A2, SLCO1B1, HR, UGT1A3, ABCB11, UGT1A1
